Paper: PMC7323914
Gene lists read by software from the paper's tables and supplementary files (Rummagene). Names were converted to human gene symbols, whatever the organism studied; row order is not kept.

Column: fonc-10-00565.nxml--Symbol
Caption: regulated by these three miRNAs were involved in critical biological process associated with cancers (**Table 6**)  Targeted genes regulated by miR-132, miR-1826, and miR-548a-3p that are involved in signal pathwaysVEGFCGSK3BSMAD4IGF1VEGFAPRKCAGATA3CAMK2APPP3CA
Genes (15): STAG2 ACTB ADAM10 LAMA4 CTNNB1 SMAD4 MAP2K1 RAC1 APC CCNH SRC FZD10 RB1 CACNA1C NOTCH2

Column: fonc-10-00565.nxml--Unnamed_3
Genes (14): VEGFC MAP2K1 COL5A1 RPTOR EP300 SKP2 PLCB1 PSEN1 MAP3K1 CREBBP AXIN2 PTEN YWHAZ TGFB2

Column: fonc-10-00565.nxml--Unnamed_4
Genes (9): VEGFA GATA3 CAMK2A PPP3CA VEGFC GSK3B PRKCA SMAD4 IGF1
